Paper: PMC3893888
Source: Rummagene, which extracts columns of genes from supplementary tables. Genes are given as human symbols even where the study used another organism, and not in the table's order.

Column: v1.xml-Table_2-HIF-1_Target
Genes (13): CITED2, CYBB, DDIT4, EGLN1, FOXO3, IGF2, KDM3A, MT-CO2, NEDD9, NOS2, PDK1, RAC1, SENP1
